Paper: PMC13736993
Gene lists read by software from the paper's tables and supplementary files (Rummagene). Names were converted to human gene symbols, whatever the organism studied; row order is not kept.

Column: 41525_2026_596_MOESM1_ESM.pdf-7-Gene
Genes (6): PRKN, NOD2, LRRK2, LACC1, TNFSF15, HLA-DRB1
